Paper: PMC9198845
Source: Rummagene, which extracts columns of genes from supplementary tables. Genes are given as human symbols even where the study used another organism, and not in the table's order.

Column: mmc2.xlsx-Cluster_Annotation_Lists-Name
Genes (306): S100A4 NKX2-5 CLDN7 SLC18A3 PRPH TNNT2 CXCL12 NDC80 HAND2 PDGFRA WNT4 EMX2 TBX18 CALB2 CSPG4 GAD2 DSP COL3A1 MSX1 GAP43 COL1A1 MKI67 WNT5A GJA1 TAGLN HOXB4 DDC LAMA1 HAND1 FOXA2 ERBB2 DBH HOXC9 SIM1 CDH12 COL1A2 FN1 MEOX1 ITLN1 PDE5A KCNQ2 VCAN NEUROD1 NPPA CRABP2 DLX2 SLITRK5 DDR2 CNTF SNAI2 HNF1B CXCR4 TFPI2 ITPR2 NTRK3 NEUROD4 MYL4 CDC20 CDK1 KIF20A NEUROG1 SEMA3C LYPD1 IGFBP2 EMILIN1 KRT18 NTRK1 ADAMTS1 CDH2 TH GNG11 SOX9 CAV1 CLDN6 TWIST1 GJA4 PHOX2A CDH11 FLI1 CNN1 PAX3 HOXD9 HOXC6 POSTN TFAP2B NKX1-2 SIX1 CACNA1C KRT19 MAFB SLC32A1 TNNC1 WNT3 CDH5 MNX1 NTRK2 ANGPT1 BMP7 SOX10 NUMB BDNF SLC25A51 HOXB6 HOXB3 ASCL1 PRRX2 COL2A1 LHX2 IRX3 NGFR TNNI3 ACTC1 NKX6-1 TFAP2A NEFM FOS SYP POU4F1 NGF POU3F3 MEGF6 DLL1 PNOC TAGLN2 MAL NFIA ALDH1A2 NFATC1 MSX2 LDHA SOX2 TBX3 PAX2 NFATC4 HMGA1 WNT3A GATA2 GJA5 MEIS1 PAX6 NCAM1 CDH6 TUBB3 VIP WFDC2 IGFBP3 FOXC1 EPCAM FGF10 MYH11 NPPB SST NFATC2 MYRF APOE HOXA3 GATA6 PLN HOXD8 PECAM1 NPY SOX8 MEF2C FOXP2 MAP2 ETS1 RET DCN NKAIN4 CREB3L2 TPM1 KRT8 PAX8 HHEX ACTA2 MYL7 MYH7 NR2F1 WNT1 ENO1 SPINT2 WNT11 ETV4 SCUBE3 CDH1 HOXB7 IGFBP7 FOXC2 PNMT S100B ELAVL3 PCP4 OBSCN FBLN5 TCF21 ALDH1A1 LIX1 WT1 IGFBP4 SLIT3 CENPA CACNA1H PLAC9 DCX CALCA COL4A1 HEY1 COL6A3 NEFL MYL2 ITPR1 MYH6 VIM MPZ ESAM NES HOXA4 GATA4 HEY2 SEMA3D EDN1 PRRX1 GATA3 PITX2 TBX20 IRX5 PHOX2B EGFLAM LUM NEK2 NEUROG2 EGR2 AURKA GRIN2A HOPX WNT6 OGN DCC LHX9 FOXD3 HOXB8 PTCH1 HCN4 CENPF CLDN4 TBX5 SIX2 LAMA4 FOXF1 LAMA5 PAM CHAT EYA1 HOXC10 SLC18A2 VCAM1 ITGA6 OLIG2 FOXP1 LBH SYNPO2 RELN TGIF1 TEK HOXD3 ISL1 ACTN2 SPARC STMN2 RYR2 HOXB9 FHL2 SLC8A1 COL6A1 BMP4 FAT4 SLIT2 LHX1 TOP2A TTN GATA5 NHLH2 CHRNA3 INSM1 SHH FLT1 CCDC47 KDR ITGA2 TJP1 ROBO2 PDGFRB SEMA3A EMID1 PAX7 TNNT1 BUB1 MECOM PLP1 DLK1 CENPE TBX1 SNAI1 EDNRA ITGA8 LFNG

Column: mmc2.xlsx-Cluster_Annotation_Lists-ID
Genes (308): LUM HOXA4 TTN FGF10 INSM1 FOXC2 TNNI3 BMP7 COL4A1 SNAI2 PAX2 ERBB2 WT1 ITLN1 NFATC1 HOXB3 HOXB4 TUBB3 RYR2 TJP1 HOXB9 CAV1 WNT6 SOX8 NTRK3 HAND1 FAT4 EMID1 CALB2 S100B WNT3 ELAVL3 EGFLAM SLC18A3 SIM1 HOXD3 GATA4 NEUROD1 IGFBP3 GATA2 SYP NEK2 SST SOX9 CREB3L2 KCNQ2 EDNRA PNMT FBLN5 NEUROG1 TAGLN NDC80 LHX2 CSPG4 CACNA1H WNT5A MYL2 NEUROD4 FLT1 ITGA6 OBSCN LIX1 CENPE TFAP2B STMN2 GATA3 LBH LAMA1 NKX1-2 ETV4 PNOC LHX1 CRABP2 ACTA2 SIX1 CALCA CDH6 CDH12 DBH TFAP2A ALDH1A1 SLIT2 WNT4 NPPB SLITRK5 TGIF1 NES GJA1 IRX3 SYNPO2 CNTF MAFB LDHA TFPI2 HEY2 NFIA WNT1 ROBO2 ITGA8 MNX1 MEF2C HNF1B HOXC9 WNT3A MEIS1 NR2F1 ITPR2 ADAMTS1 FOXA2 MAL NGFR CDH2 LAMA4 APOE COL6A3 SHH WFDC2 MEGF6 SOX2 FOXF1 KIF20A ENO1 TPM1 CLDN6 ANGPT1 CXCL12 TH CLDN7 BMP4 HOXB6 SNAI1 ALDH1A2 PLAC9 GAD2 NPPA PHOX2B SLC25A51 DDC HEY1 PAX8 NEFM DDR2 MYH7 SEMA3A BDNF SLC8A1 DLK1 FOXD3 ITGA2 HOXD9 OLIG2 VCAM1 TAGLN2 HOXD8 GRIN2A NKAIN4 WNT11 PLN ISL1 IGFBP7 ITPR1 RET GJA4 TBX18 SEMA3D KRT18 NEFL DLL1 PRRX1 FOXC1 COL3A1 POU4F1 PLP1 SOX10 TBX5 LHX9 PDE5A DCC VIP GATA6 DKK1 CXCR4 NPR3 PCP4 HAND2 LFNG IGFBP4 NTRK1 FOXP1 MYL7 CACNA1C LYPD1 SLC32A1 AURKA MECOM TCF21 PITX2 SIX2 HHEX PAX3 GJA5 SCUBE3 FHL2 NKX2-5 CLDN4 ETS1 MSX1 GAP43 SPARC NUMB NHLH2 HOPX HOXA3 CENPA CDH5 IGFBP2 MPZ NFATC2 NCAM1 EYA1 EMX2 ACTC1 POSTN GNG11 TNNT1 S100A4 EPCAM SLC18A2 CDH11 NEUROG2 MAP2 HOXB8 TNNC1 NGF PTCH1 ACTN2 PRPH KRT19 EMILIN1 SEMA3C COL6A1 NKX6-1 CCDC47 COL2A1 CNN1 VCAN KRT8 MEOX1 DLX2 HCN4 EGR2 DSP ESAM MKI67 HOXC10 FN1 MYL4 TWIST1 KDR CDC20 NFATC4 MYRF CDK1 CENPF CHAT DCN TNNT2 MYH11 SLIT3 PHOX2A OGN PAX7 TBX1 TBX3 EDN1 PRRX2 COL1A2 DCX COL1A1 TBX20 MSX2 PDGFRA IRX5 PAM NPY HMGA1 TEK FOXP2 VIM MYH6 FLI1 LAMA5 BUB1 PAX6 CDH1 FOS SPINT2 NTRK2 POU3F3 CHRNA3 RELN TOP2A GATA5 PDGFRB HOXC6 HOXB7 PECAM1 ASCL1

Column: mmc2.xlsx-Imaging_Biomarkers-Biomarker_reported
Genes (136): MNX1 TBX18 ELAVL3 PAX8 DLG4 COL3A1 BMP7 WNT2B FLT1 FOXF1 FAT4 PDE5A GATA6 BMP4 HAND2 MSX1 LAMA1 SOX2 SIX1 EPCAM KRT8 POU4F1 CNN1 NPY TTN NKX2-5 S100B SEMA3A PHOX2B MSX2 SIM1 ETS1 MPZ IRX5 CDH11 GJA4 VCAN ASCL1 SOX10 ALDH1A2 CACNA1H TBX5 CXCL12 CDH5 TWIST1 PDGFRA SLC8A1 LHX1 COL1A1 MEF2C TFAP2B TNNT1 MEGF6 PAX2 PLP1 TGIF1 COL1A2 EDNRA DCN HOXC9 IFI16 HAND1 OLIG3 HOXA3 SHH CAMK2A NKX2-1 EMX2 PRPH APOE RFX4 S100A10 BDNF PLAC9 ISL1 MKI67 CDH1 TAGLN LAMA5 EDNRB GJA1 MYL7 LHX2 TCF21 FABP7 HOXC6 NPR3 IGFBP5 NGFR CHRNA3 RTTN WT1 SLC18A3 EYA1 TNNT2 HOXD8 POSTN GAP43 CDH2 INSM1 KDR STMN2 ITPR2 NTRK2 EMILIN1 ANGPT1 LAMA4 ESAM DSP ZIC1 WNT1 HHEX SLC17A6 TFAP2A NFATC4 TUBB3 COL6A3 HES5 NTRK3 GATA4 PRRX2 KRT18 SEMA3C HOXA4 ITGA8 FOXA2 FN1 PITX2 LHX9 ADAMTS1 TBX3 CDH6 IRX3 MAL NFIA WNT3A
